Source: Rummagene, which extracts columns of genes from supplementary tables. Genes are given as human symbols even where the study used another organism, and not in the table's order.

Genes (6): ALX4, SDC2, SEPTIN9, SFRP1, SFRP2, SHOX2
Column: cells-11-03493.nxml--Gene

Paper: PMC9657568
